Source: Rummagene, which extracts columns of genes from supplementary tables. Genes are given as human symbols even where the study used another organism, and not in the table's order.

Genes (2259): ZNF141 PPP1R2 SEPHS1 OR9G4 CYP2R1 H3C8 CASP10 COXFA4L3 TERB1 MCRIP2 PRR13 CSNK1A1L ZNF765 KCNK9 RHOF MUC17 UXS1 DTD2 AIRE THADA DAB1 NPFF LAX1 H4C15 TFDP1 IRF2BPL PIGN RUMY2 EIF4EBP3 UGT2A3 PUF60 PRIMA1 SIX5 HK2 C1QTNF4 RAET1G PABPN1L STN1 GAB2 DUX5 HJURP TPM3 LYRM4 C9orf40 DDX51 EEF2KMT MYBPHL NFATC1 CPLX2 BOD1L1 FLG UBE2S SIRT6 SPDYE2 PRPS1L1 RPS15 SLC9A8 KLHL6 RPS10 SLC16A3 HTRA4 DRD2 ACR CAPZA3 FANCG C8orf48 APBA3 PTGER3 DAOA CLNK TNFSF4 CCDC137 MISFA SLC68A1 KMT5A GATA2 NKX2-4 CELA2A NOMO3 CELF5 KCNJ5 TGFB1I1 NXF2 CDK5R1 COL9A2 POLR3A RBPJ NQO1 SNX18 SOCS1 SRC CCNYL1 EXOC3L1 LYRM2 SIGLEC14 USP17L17 CKS1B PEX3 SULT1C3 TXNDC8 GSTA2 RPS6KA2 FKBP10 INA BTC OR2B11 SYT11 JSRP1 ZNF93 BTNL3 PKNOX2 RPL23 RRS1 RBL1 MTIF3 STEAP2 BICRA GPANK1 PNPLA5 IRAK1 OLR1 KCNK5 RHD FAM43B HROB IHO1 ZNF219 TDG EVX1 MATCAP1 TUBA4A GDPD1 ZFP69B TMX3 TMEM185B ZNF622 THY1 FMOD TUBA3E RASA4 PLD4 MLPH ZNF696 PRH2 CYRIA SHLD2 ARL8A CMTM1 SOCS5 EMC6 AGK ALG10 C1orf116 SCX PRRT2 ELN GDPD3 CSK BACE2 CTAGE9 PCGF1 TP53BP1 ZBTB37 OR12D2 FNTB FGFR1OP2 TRIM48 ZCRB1 RNASE1 KCTD11 PAX6 YAF2 RASL11A OR2T27 KLC2 PHAX CHRFAM7A GJC2 ATP5MG CASP5 FAM185A RECK CYP2W1 GCM2 WNT3 COX6A2 PIGC CRYAB SYT2 GK PFN2 H2BC14 OFD1 GJA9 ZNF281 PXK CNPY2 EPC1 KDF1 METTL16 RPL34 HMGN1 ZAN CEP135 CEP295NL DSG4 CASP1 DUSP10 UTP18 CHST12 ZFP41 BMP2 ADRA1D TFIP11 B3GNT6 CXXC1 FRG2 TMEM126B IER3 P2RY11 IL4I1 PFDN1 P4HTM POU3F3 MEST PET117 DTX3 NUDT13 NEURL3 OR7D4 CALML3 PDX1 ZFPM2 CLDND2 UPF3B KRTAP12-2 TMEM278 DEPDC1 ERP27 HCAR1 PITPNM3 MRGPRE UNC93B1 ZNF385A SERHL2 OR9Q2 IMMP1L PDCD5 SNRPE UBL4A CXCR4 STXBP1 SYN3 KRTAP9-6 CDC42EP5 ZBTB2 SLC39A6 NRROS PLPP7 SAMD10 TBX6 C16orf86 CMKLR2 CCL21 SLC6A8 KCNE3 BAMBI HCN2 LCMT2 DYNLL1 SPIN2B CD3G DDX4 RARB MOCS3 H1-7 TUBA3C DEGS2 KRTDAP CLEC12B ZDHHC12 RSF1 POU2AF3 DUOX1 MRPS17 CD80 CPEB3 ZNF367 PRTG S100A7 LIPF NSA2 SRRD RAN C19orf84 FLRT1 CST2 RPS4X CNR1 ZDHHC2 PAGR1 TIPARP ZNF100 APC2 TTC31 CCR7 RBMX2 FAM90A1 WDR18 ZNF709 NAGK PHETA1 THOC6 ZNF799 RFX8 POU3F4 LRRN2 TDRD12 TOX2 BCL2L14 POMZP3 YAP1 DUSP2 IDS PSAT1 JUP PRPF6 MCAM ELOA2 COL11A2 SLC6A7 TMEM238 SLU7 CR1L KCTD1 ADARB1 CCL3L3 METRN CDKN2D ABHD16A CDKL2 SLC9D1 DOP1B TREX1 PDZD11 ZNF837 EMSY SPATA6L REG3G TMEM115 OR2M5 TFB2M ATP6V1F NUS1 PDGFB NUBP1 MFSD6L OSBPL1A BMP4 EMILIN1 RNF41 SNX12 OR4Q3 ZNF749 H4C1 SNTB2 BTG3 PLET1 SPDYE16 PDLIM4 DCHS2 SLFNL1 METTL15 CCT5 CBX2 INTS6L ZNF628 MAPKBP1 ENOPH1 NR2C2AP DAND5 OBSCN PRSS3 ZNF124 PRKCD OR5H15 USP19 ZNF134 DND1 SLC48A1 C2orf42 HOPX NCF4 NDUFAF2 QTRT2 RPL31 RBBP8 ZNF705A KATNAL1 EPHA3 ASB10 NPB TRAPPC4 PLP2 FCGR2C SH3GL1 PTGDR POTED RBMS3 NBPF12 TMEM65 GPR141 DUOXA1 OPN1MW PLAC8L1 GPAT2 LRATD2 ANXA8 HMGA1 XAGE5 ARID1B ITM2A RNF24 MED12 PRCC HSH2D MRM3 ZBTB22 TESC DEFB104A PML CRP FGF2 TMEM250 FEM1A ATP2A1 SLURP1 COPS9 SEMA4A PRKAB2 DDX10 H2BC13 ASPRV1 PIGH NBPF19 BICD2 OR10H4 PRR20A PIANP CCDC86 TIPIN IFT57 MAS1 RPL5 RAPSN DUXA C19orf73 RPRM PERM1 HCAR2 XPNPEP2 INCENP RAET1L ATG14 MRPL4 ZNF528 CWF19L1 TMEM41A KRT17 CDR2 GAGE10 IL1RAP CAPG OLIG1 B3GAT1 NOP16 SPRING1 TERF1 VPS37D ZFP37 RPS18 ZNF217 ERI1 MEGF8 ITK RABL2B KCNK7 CXCR5 S1PR3 LMAN2L GALNT2 OR4K15 MZT2B PHKG1 PTH PACS2 LEPR HS6ST2 FTSJ3 SLC2A11 LMO1 CCNT1 ZNF214 NPNT BAGE3 THEM6 SV2C POGLUT3 FLAD1 LRAT CEACAM16 LCE1D OR2T12 APOBEC3F SPDYE3 DEPDC4 TOP6BL RIPOR2 PIWIL1 PRPF38A FEV DRD4 GEMIN2 IZUMO1R PIGM KRT18 MAGOHB EME2 NKX6-2 SGF29 SPATA31A6 ZNF728 KRT75 ZNF697 HRH3 TCF23 USP17L15 SARDH ZNF682 SLC12A3 TTI2 RPL9 SUMO2 SLC27A3 SP7 SYNJ2 CDR2L SPATA33 SERINC4 MTCH2 FERD3L KCTD18 HBEGF RPS15A TMEM255B MZB1 GALM GOLGA6L6 FOXE3 NRIP1 OR2S2 BOLA2B HSD3B2 ANTKMT OR1E1 DIO3 CLEC18A RRAS2 OR2M2 CPNE5 MAG ANKRD37 GET3 SDR39U1 ORAI2 PCED1B ZNF519 RPL7L1 ITGB4 NEK2 ECE2 RRN3 MDN1 PKHD1 ESPN C8orf74 MORN3 MANSC4 SIRPB1 CD164L2 PRR22 CD79B ANAPC10 LIPE SLC49A3 ATP1A3 ZNF689 BRSK2 OTULINL SLC41A1 RIOK2 P4HA2 EDEM2 RGS14 EEF1B2 HINFP OR2A4 RMI2 CLDN7 POTEG CCDC61 RIMKLB FAM3A KCTD12 METRNL FGFR4 ARMC7 TESK2 AMZ2 LYZL1 SMPD3 GTF2H2C TGIF1 BMS1 GFY H2AB1 ANKRD34B ZNF69 ZIM3 CERS5 AURKAIP1 NBL1 PLA2G3 CBX1 HGH1 CYP4Z1 CDKL5 KRTAP21-1 LRP10 WNT3A PRR7 EPHB1 PRAMEF1 MRPL33 PDZD2 TASOR2 B4GALT7 EIF4B VCF2 POLR2M MAF HOXA1 AQP12B GREB1 B4GALT2 INTU SUCO DMRTC1B MAP4K2 IFT80 PIP4P2 RPL7A SLC25A52 TSEN2 IFITM1 OR8J1 ZNF816 MRM1 ZBTB7B FABP3 BRIX1 ODF2L GMPR SMIM33 KLHL41 TAL1 SOX8 C17orf58 RSPH10B2 CIP2A OVOL3 UBALD1 RAC3 HR NRM KLK2 CNNM2 TET3 ZCCHC10 TIGD1 PRAC2 SMN1 SOX30 PKD1 XG KCNJ12 SLC4A5 GPR183 TAS2R60 HSPA6 PRSS53 CLEC10A RTN4R SP9 CLEC18C CLVS1 SLC29A4 SSX3 TUBB8 EMC9 CFAP157 SPAG11A POLR2J3 OR2A14 MUC5B PLA2G5 ZNF385C MICALL2 H3C13 TP53TG3B MRTO4 MYO5B FPR1 CDRT4 ABITRAM PITX2 ZNF14 PIM2 RNF151 TRIM61 EPRS1 RCC2 SUPT7L GDAP1L1 GRIN2B KCNMA1 CTNND2 MZF1 DRD1 ARL6IP6 RNF145 WDR82 ZNF445 OR11H1 MAPK6 BRAF F8A2 RPS16 CKMT1A GOLGA1 OR5M1 DDX55 EFR3B SPANXA2 GALNTL5 ARHGEF15 TMEM106C MYL6B ZNF845 DNAJC8 NRSN2 DRG2 RFPL4A UBXN2A INTS5 NOS2 PLSCR3 OR6C74 EIF2AK1 DTWD1 NPR2 ABI3 PEX6 SDF2L1 STEEP1 RPL15 TIFA TP53RK LIPT1 BAD MED30 IFNA4 PF4 PPP4R3B TRIM64B IL2RA DERL3 SLCO4A1 IFNL4 SRPK3 ATAD3C CHSY1 DPPA3 XPO4 ARHGEF2 PTRH1 DBF4 CIMIP2A CASP2 THAP11 RPS29 LILRA6 LINGO4 DISP3 NDUFB7 STMN3 KRTAP10-3 CDPF1 ZNF335 KLRB1 PTTG1 ALMS1 PRMT8 ADAT3 KAT7 SNX22 PRAMEF8 RAC2 ZNF669 TLE6 HEATR1 DKK1 CACNB3 SLC25A19 TTC19 B3GAT3 SAPCD2 OTUD4 C3orf52 PTK6 PDF SLC4A1AP MED27 ACTR5 DCHS1 C2CD4D SLC7A10 CD274 ARMC9 OR4N2 ZNF28 GNG14 CCDC59 NUP93 PSPH GPR135 RPL12 SVOPL IFNA16 SLC38A1 PARM1 IGFBP2 H3C12 TLR9 KRTAP10-6 GARIN6 MCCD1 TUBB4B ZNF723 ST6GALNAC2 PHF6 TNFRSF18 LUZP1 RNF113A RNF2 PIK3C2B TRIM49D2 ZNF569 HSPE1 PALM3 ASPNAT DRD5 VCPKMT NMRAL1 FZD7 OLFML3 ZNF157 BOLL DNAI1 ARID2 NRBF2 SMG8 SYNGAP1 ZNF578 EVA1B ZBTB46 CCDC177 ASDURF KRTAP4-7 C1QL2 CHST10 RPS14 ACTMAP DCLRE1C CXADR CTSK CNEP1R1 TSNAX ZNF705B DDX20 C19orf25 ROGDI ZIC1 GPATCH3 ZNF142 ITLN1 KIR3DL1 RPL27 SNF8 IL25 MORC4 NWD2 IGSF3 DYM IFI6 TMEM191B DDHD2 SELENOK TFF3 TRIM72 UNC5CL ZNF66 HEYL EIF4E SRD5A1 SINHCAF TMEM50B TSPAN32 SOX17 SAA2 GP5 ADGRD2 ZNF419 SLC22A10 MPZL2 UBALD2 CTU1 PGAM4 CAPN14 CEP78 RTN3 ASCL2 CATSPERQ DOK3 ASB1 RGS19 ANKRD30A OR5K4 ADAMTS4 PAQR5 NRL C7 TIMM8A SLC25A34 ADAM11 NPPB DVL1 SIAH1 MGA PARP1 DOC2A KIF4A ZRSR2 FHOD1 OR56B4 SH3YL1 TBCB CHADL SMIM23 THAP1 CT47A10 USP17L11 C11orf21 ZNF616 OR52H1 MAP3K5 RPS7 LRRC25 UBTFL1 AFAP1L1 PPARG RNASEH1 CIAPIN1 ZNF33B RPL14 RPL39 MANEAL GABBR1 ZNF776 ZNF764 LINGO1 DCAF4 ZNF625 GALR3 CALHM2 ZNF436 IDO1 MAMSTR CCER2 ATP2B4 LYSET SLC61A1 CDC25C SPANXC GRIN2C ARHGAP23 JAZF1 COA5 CCDC141 WDCP POLR3K A4GALT IRGC NANOGP8 NCK2 NFATC2 MTCP1 VDAC2 LGALS4 ZNF771 FUT3 PTGFRN CXCR6 PDLIM7 VDAC1 CGB2 GP1BB JARID2 MED20 PAFAH1B2 BEGAIN VHL CRYGS ANKMY1 RAB3A TRAF3IP3 SLC5A5 LMBR1L H2AJ NXNL1 OR5A1 RAB11FIP4 OR4N5 XRCC6 OR2T1 ZSWIM3 NUPR2 NUP210 FA2H FEN1 GEMIN7 KATNIP SASS6 UBL3 CCL19 PLEKHB1 TMEM171 TRAM2 TOMM34 NUDT14 FAM3D BASP1 DCTPP1 UPK3BL2 PWWP2A ZNF174 GPR25 SPMIP4 FSTL3 NUDCD1 AXDND1 CHRNB4 AQP7 FOXD4L1 TRAPPC9 FAM120C CCL3 ADIPOQ SSTR4 APBB1 RIOX2 HORMAD2 SUSD3 SNX30 FAM236C OCSTAMP XKR9 EIF3C DIS3L2 OR5V1 SLC32A1 BORCS6 ADAMTS3 ERCC4 OR7A10 STYK1 MLLT1 PSTK GRIN2A MBD3L2 PGC FRYL DYNLT3 ZNF805 ZNF440 ICAM2 LDLRAD1 ETV3 TEAD2 RCAN2 FUT4 SDCBP SMIM10L2B RUSC2 TOMM5 SLFN11 LHFPL4 ZNF266 BRI3BP HMGB2 WIPF3 PHF20 ABCD2 C8orf58 PF4V1 APMAP NIFK C10orf62 DUS3L NAF1 RRAS ZDHHC1 RFPL4B SLC35G4 HOXC9 PRELID1 TTC9 SLC36A1 IRF7 TMPRSS3 SYP IFT38 FGD6 NOTCH2NLA TMEM209 ACYP2 CD48 NAPSA TRIM39 CPTP AGAP9 ZNF425 NCF1 GATA3 MALRD1 DDX60 ATP5MC2 GAGE1 C1D TBX5 PIK3CG ERAP2 CCDC13 RTL1 POLR2J2 BLM KCNK6 HBS1L OSR1 ADAM15 P4HA1 ZNF446 H3-4 RUFY1 DOCK11 LTF CEACAM19 TTYH2 LRR1 SFR1 ARMCX6 ESRRA NOP53 HENMT1 CD86 ARL4A LCE3A PVRIG ZNF212 SLC6A20 CRABP2 KCNJ4 SULT1B1 AGA STRBP DEFB131A RAMAC RWDD4 CT45A1 CCDC184 PPIH KIAA1191 NSMCE2 RPGRIP1 PTPRCAP S1PR1 GGTLC2 DNMBP JAG1 PRKRIP1 GBGT1 CIRSR FANCE TENT5B ACTL9 OR4B1 MAPK8IP1 UPK3A CSGALNACT2 PITX3 MRPS16 PTDSS2 PROZ DEFA1B TTF1 HMGCLL1 SMAD7 ADPRM HES4 CDKN1B PNO1 SIT1 PDILT FCF1 PDE7A BTLA C9orf72 KCTD13 C4orf51 ZNF417 PHLDB3 FCHSD2 POU5F1 MAL PIK3R3 NUTM2F GPR32 ULBP1 OR8G1 KRABD3 SCNN1B PIP5K1A CCL4L1 TPSAB1 DAGLA OR2AG1 EFCAB12 RGS3 ZNF35 TRMT1 PYY NEUROD1 TMEM217 SYNE3 IER5L LAT UBXN4 CDC26 SLC37A1 FCMR CD34 MPV17L PSG1 SUPT20H TASP1 HMGN2 DYNC2I1 RTP4 TOMM40 KRTAP10-10 DACH1 SACK1C SDHA REEP2 SLC24A4 PHF11 OR4C46 TGFBR3L DDX25 GOLGA7B ZNF830 KLK7 METTL21A TMEM79 PLK1 RRM2B S100A13 GNG5 SPATA2L ZNF587 VHLL ADAMTSL2 ZNF253 PGF DENND1B ACSL4 GLB1L RPLP1 KANK3 RAD23B OLIG2 PIK3CB OR2T35 PERP UBE2M PTBP1 ALG1 FKBP4 DEPP1 EPB42 UBL4B APOBEC3C OR7E24 FCGR1A DNAJC14 HCRT BAK1 DLX2 RFX3 SCNN1A AKAP7 XKR6 PDE1A CDKL3 TNFRSF17 PRIMPOL ZNF736 ZNF302 GH1 ZNF783 KCTD9 TZMP1 KRTAP9-1 MRGPRX1 SLC45A4 EXOSC9 HMGB1 RFX2 MKRN3 PLVAP IL36RN SCEL SPIN4 CX3CL1 CTC1 VPS33B RPS3 BARHL2 MACROD1 ZNF432 CRIPTO NT5C3A TJP3 RHPN2 TMEM160 IRX2 EIF3F ADRB1 MSTO1 PBX1 COL1A2 SDCBP2 SUGP1 PPBP ZAR1L SPIDR MCTP1 MPST ACSF2 BCL2L2 KRTAP10-7 VCAN OR4C12 RPS5 ANKRD36B SCGB1C2 UNC5B OR4C13 EXOSC6 PRR32 RIOX1 MIX23 GINS2 NOD1 YPEL1 SELENOW NKX1-1 NLRP9 TMEM71 OR2J2 CBY1 PPIAL4F SETD1B NBPF15 CFAP58 OXCT2 C2orf78 YJU2 SLFN5 KNOP1 PTF1A RGS17 RCBTB1 FBXL8 RPH3AL MRO XYLT1 IGSF6 PRDM1 CLRN2 ABCB9 PYCR1 IGF2BP2 SYNC TMA7 RPL36A GGCT ZNF10 ATP5MC1 CEACAM1 TSEN34 ERH CPD GOLT1B STIP1 LIMS3 KCNE2 CCDC88B APOBEC3A_B FFAR4 RPLP2 LMOD1 HAGHL OR5L1 KLHDC8B RRP12 UQCC4 KRTAP10-2 NICN1 DMRTA2 GTF2H5 KRTAP9-2 HSPB9 TTYH3 BAG4 TRIM43 LDLRAD4 FBXL6 CIMAP1A MATN1 GLIS2 GOLGA8N TPBG E2F6 NCAPG2 NDRG3 DAD1 NME7 OR4N4 ALG10B RSL24D1 SPATA3 NXT1 SNX19 CYP4F22 GRIK2 DUSP8 PHB1 ITGAM GFM2 C1QTNF9B GZMB EZHIP ANKRD30BL USP17L3 POLD4 SGCA TRAF3IP2 CSAG3 CCR1 MYO9A C4orf46 WBP1L CRKL MAST3 IQCJ PLK3 KRTAP10-1 FAIM HSD3B1 NOL4L CYP11B1 KRTAP12-3 TMEM87A HAPLN2 CCL18 NHP2 KRT26 RCAN3 ASAP1 LRRC37B KRT6A MTDH TXN2 LAD1 LYZ CCDC106 TXNL4B ABHD16B EPHB4 ZNF730 WNT11 ZNF678 GPM6A FES EBF1 TUB PEG3 SLC44A4 ODAD3 BMERB1 AGAP2 TCAF1 FAM53B FNDC11 XRCC2 KCNK4 BTG2 FOXD4L4 MTFP1 FUT2 PPP1R26 DNAJC5B SSBP4 GON7 STX1B STX10 TMEM154 PDCD4 RNF121 MSC TUBA3D C22orf15 ACER2 GDF6 PRR23D2 PGA3 DHRS1 H2AC12 ANXA2R PSG7 ZNF485 SPAG1 CCDC188 OR2H2 RCOR3 TACC1 GAS6 HNRNPA1 PLCXD2 AQP10 PRPF39 LGI3 SSBP3 COIL CENPU PKIB TNFRSF25 MDFIC FTCDNL1 USP17L7 CCDC68 UPF3A RAB1B C11orf65 GP9 PADI4 IL7 PABIR1 FITM1 FABP5 ELF2 MIF4GD ENTREP3 PLOD1 DMAC2 OGG1 NAIP RPS21 ALDH3B2 LRP12 MRPS18C SPRYD3 VCX RPL19 THAP12 CAMK2N2 TNFRSF10C ZFP90 CD33 OR51D1 PELI3 AMH DPY19L1 H3-3A MCM2 PMEL GSTT2 RPL8 BCL11B HNRNPCL3 DCTN5 SERPINB1 HCN4 CT47B1 GOLGA8J HECW2 RASGRP3 H3C15 OXLD1 TCTN2 PPP1R35 RPL26 FBXO46 ZNF597 E2F1 OPRL1 OR4F21 YWHAZ DHX34 MAEL TBPL2 IGSF9B SEMA3G SPMIP9 LPCAT4 JOSD2 TMEM244 SMCP MUC6 AKR1B15 PSMD8 ZNF292 CDC50B RAB19 ZNF532 FAM227B RPL18A PDE4C EHD1 OR2A2 GDF1 RPL23A NEMP1 HIC1 DUX4 SNAI3 ARSG TIPE2 SHISA3 ZBTB47 BRCA2 CLSTN1 ARID3B IL12RB1 MRTFB C9orf152 TRABD2A GPR132 TRAPPC12 F8A1 PPP2R2D IRS2 PDK1 EID3 RNASEH2C IGF1R RRP8 SCUBE2 NDUFV2 AKR1E2 TRIB2 AMD1 ASB12 SYTL4 GIMAP1 HAUS1 CCNQ ST3GAL2 KRTAP19-1 FANCA TTC33 COL6A6 NUF2 POLD3 ZIC3 MRPS23 KRTAP5-1 ZSWIM5 CUL5 SLC6A4 NAP1L2 REG3A LSM2 NPFFR1 METTL26 OR9G9 CHST1 CCDC88A RAD17 ZNF598 PSMG3 ZNF784 C9orf50 RAB3IL1 ANKRD10 KLRC2 OR7C1 FBXW10 SLC6A2 NIP7 CEL FGF21 ZNF581 KDM6A CAMK4 ACKR5 CHAF1A ZNF79 CLEC17A OR4A5 PRKCI DYNLRB2 TAS2R46 CYS1 SYT15 CNTLN MMGT1 WDR73 FAM131C OR5T1 IKZF4 RAX2 LENG1 USP17L12 NNMT MAPK12 B3GLCT NRG4 DGCR6L CD79A FBRS SLC35E4 SIDT2 IL38 TCEANC2 OR10G3 COX17 C15orf62 UNC5A SELE TNFRSF13B RPS6 KDM4B BTBD19 CD5 YBX1 SLC35G6 SOCS2 PRAC1 ZNF346 RPL37 PPP2R2A RPS17 FRG1 FNDC4 SP140L TTC4 AMPD3 CHP1 PLEKHG4 TBC1D25 SLC30A6 RBM4B CTIF FRMD8 OR8B2 AP3B1 P2RY8 ANKRD13D BCL7C FAM3C ATF2 ELOB IQCK NPM2 C2CD5 CUL4B HMGA2 CDK2AP2 ZIC5 POP7 GOT1L1 TBX1 UNC13D MEPCE LRRC8B CDKL4 VANGL2 SERF1A CCNO AVPR1A TARBP2 KHDC3L CD180 GASK1A ANO10 IDH3A PA2G4 C21orf91 LRRC24 CR1 WDR12 CSHL1 ELOC STK16 RNF181 CYP2A7 SPA17 ZFP82 CHRNE WDR54 RPL7 NFE2L3 NKX6-1 TRIM59 PEX12 TMED6 GLIS3 GPR4 ATRX SPAAR ATP6V1E1 NFKBIL1 LIN7B RFPL4AL1 APCDD1 DISP2 PRR23E PPP1R9B ZNF786 LPIN3 AMZ1 ZKSCAN5 CDK19 GFOD2 WIPI1 TSPYL4 CSTF2 RAD51C SNRPG AJM1 CD27 SNORC FXN BPIFA3 B9D2 FAM236B MUC20 OR5K3 TSSK6 LAGE3 IMPDH1 DPPA5 PDE4D HNRNPA3 KLHDC8A C10orf95 HYLS1 RPS3A TBC1D3C FAM47B CCDC47 CIBAR1 KIF7 KRTAP10-9 MCM3 TNFSF13 ZNF394 SLC36A4 SRP68 AFG2B SLC6A17 AIRIM LAMA3 SRP72 CCDC9B E2F3 GPR107 ZNF746 NPY4R GDF2 MTHFD2 H2AC14 RPL21 KDM1A NAT9 KRTAP5-8 DSG2 ANKRD36 CALML4 C12orf43 KIR2DS2 SPDYE5 RPS19 POTEE SSTR3 SMIM30 OR4F17 ZNF761 RTP2 TAS1R3 CCR10 SPMIP8 UTF1 ROR2 GPR18 ACTRT2 RTL8C UPK1B EIF1B SNRPA1 FOSL1 HSPB6 SNURF SPATA31A5 LHFPL2 RPL22 NPC1 H2AZ1 CSF2RA CTBP2 ITPKB FBXL19 CACNB2 ZNF469 DCX SLC50A1 WFDC2 KCTD21 FER1L5 KCNK12 VASH1 FSIP2 CCNF ITFG2 ZNF726 OR8B8 CIDEC ZNF831 VDAC3 ZBTB24 DUX1 RPL32 PFKFB3 SCAF1 SPDYE11 KATNB1 C1orf174 SGPP2 SAMD9 G2E3 WASHC1 SHFL LRG1 THOC3 FOXO6 MFAP3 RPSA CHMP3 VCX3A XTBD1 LGALS7B IFITM2 CDC50A AEN S100Z OR4A47 GRIA1 ANKRD20A1 RANBP2 GORAB ZNF614 PBDC1 GGTLC1 TMEM178A STK10 NKX1-2 KRT28 NUCKS1 OR51F1 TTC16 SEBOX TEX26 FLYWCH2 EDC3 LIPJ AURKA SURF2 BRWD1 RGPD2 C3orf62 IFI27 SLC5A10 GRAMD2B PRSS36 GOLGA8F PHYHIPL HOXB3 NUTM2G OR5F1 TMEM231 TOR2A RPL35A AARSD1 WNT8A FAM184B TNIK PRRT3 CNNM1 GOLGA6A ERBB4 PGAP2 IRF4 SMTN PSKH2 FOXD4L5 PARD6G DEFB108B ZDHHC22 LRRC36 MYOT KCNE1 IFT70A ZNF576 APOLD1 CD22 NDUFA3 FIBCD1 NBPF11 LAIR2 PRAMEF6 TEX28 ZNF544 TEDC2 FAM25A GGT1 TGIF2 METTL18 SESN2 MMD CACNA2D2 TSLIG3B TRIM49 SAGE1 PRXL2B RPS25 MZT1 POLA2 CIT DOC2B HSF2 MARVELD1 TDRD9 ZNF461 ZNF85 RWDD2B NLRP6 PDLIM5 PPP4R2 DKKL1 CSKMT POU2F2 F8 NPM1 SPRR2A TIMM13 MRGPRG BCL2L11 EPB41L4A SETMAR GSG1L DDX50 QPCTL DEFB132 PHF5A XAGE2 CAV3 MBLAC1 BRD1 KRTAP9-4 RPL17 CASZ1 LTB SLC22A23 TLCD3A PACSIN1 MRPL10 HAUS6 ZNF117 GPR174 ZEB1 CCDC107 LIAT1 ATP4A GTF3C5 SEMA6C CCDC24 ARHGEF35 SPANXA1 CISD2 IL27 TRIM51 MSANTD2 KRTAP10-12 NBDY MDP1 TSEN54 TYRO3 H2BC17 IFNA14 BAGE5 MRGBP FHIP1A USP18 TBC1D28 LHX2 ZNF383 RPP25 PDCD1 BTBD6 FAM86B1 RNPS1 ZNF286A DDX11 FSBP PGRMC2 CHIC1 RHBDD2 SLC26A6 RHOV MESP1 TP53TG3F GOLGA8A KCNIP1 PLAGL2 TEP1 PLA2G2A METTL25 GIPR CXCR3 MX1 SNUPN CXCL2 PPP2R3A NKAPD1 MRPL11 AKAP5 CCDC85B GRAPL QRSL1 TMEM183A AKT3 CKB GPHRA DUSP7 SYT3 SMAGP MAB21L4 SPINT2 CDCA3 EBI3 OR1D5 SMIM40 CCKBR ZNF341 CKLF PRELID3B TRIM77 KCNJ9 SBDS CARD19 ZBTB39 RALGAPA1 FANCD2OS LCE3B NUTM2A ATP6V0B ETV6 FAM78A PDGFRA KRTAP2-3 PDCL3 INAVA EMCN PTGES FAR1 CDK14 SIGLEC16 C18orf54 RFPL3 HBZ HES7 RHOH KLF16 OR7C2 MPO SAP30 SPATA24 BTF3 GPHA2 RNF4 C2orf69 BBIP1 OTUD7A ABHD8 PTPN7 TTC32 RNF212 TRIM46 POLD1 MAGEA4 PNRC2 H2BC6 MIDN UGCG SLC29A3 FXYD4 PKMYT1 CCHCR1 ESF1 ELOVL5 OR2A1 GPX3 MRTFA SLC66A1 TNR ENTPD8 RPL36
Column: NIHMS2009276-supplement-inline-supplementary-material-6.xlsx-Turqoise_Module_Gens-SYMBOL_updated

Genes (257): ANGPTL4 EOLA1 ZNF263 TCF7L2 XPOT GRB10 CD163 IFIT1 INTS8 ELMOD3 TTPA L3HYPDH SKIDA1 ZNF106 PARD3 CYP3A7 CILK1 PIAS1 SH3BGRL DEPDC7 ALAS1 NTHL1 SRGAP3 CMA1 MRC1 SNTB1 IL33 ASB13 PIK3R1 CRADD SLC25A5 CTDP1 WDR27 TAT PCK1 RIC8A C9 ZNF785 GLRX5 RNF141 UBXN6 SPATS2L BLZF1 IKBIP MRPL39 MYOM1 VAMP7 FKBP5 STK11 NFX1 C3orf85 ONECUT1 GDE1 DDX49 ST3GAL1 MTIF2 SFXN3 PPWD1 QNG1 PHF3 AVPR1B PIK3CA DNAJC19 ENDOG TST ELL2 BHMT SRL DCBLD2 GLS2 PDGFC LONP2 GORASP1 CHRD NHERF2 PLEKHM3 ACTR1B POLR1D COMMD1 MIB1 GLYCTK TBC1D17 TDO2 MFSD1 HDGF PLA2G12B NGLY1 AGXT2 C22orf39 ADGRL2 ASS1 ETFB NUDCD3 AP3M1 GSDMB GPT2 STX5 A1BG NFIC RNPC3 ABRACL PDK4 GTPBP10 CYP2A6 NAMPT MYH10 CDO1 KCNJ8 SLC16A2 DTX4 ZBED8L KYAT1 MAZ RITA1 ARL6IP4 MEIS1 MIMS2 SLC7A2 FBXO21 RNF152 IGDCC4 NCOR1 C1RL VPS25 ELP3 MAGI3 GIPC2 AMDHD1 TM4SF4 AASS PCNP CPM C6 NFAM1 ZC4H2 COPS7A FZD5 HPRT1 FGFRL1 SLC25A30 INTS11 BBLN MYH14 MXI1 SEC24D MOCOS RPLP0 ADCY6 ABLIM3 CHTOP C11orf71 SIGLEC11 BTBD10 PDXDC1 MLIP SERP1 TEX2 FBXO24 CYFIP2 APOOL ZGPAT SERTAD2 FNIP2 TPRN ZNF654 ADAM9 TRIM38 CIAO2A OSGIN1 TRAPPC2L MBNL3 EFEMP2 SORT1 SLC10A1 NFE2L1 ALDOB MST1 LARGE1 IGFBP1 SF3A2 MT1F ATP5F1D TOMM20 CBS SPATA13 SALL1 MS4A6A CYP3A5 CCDC90B NAA50 ZNF468 TMEM254 TSG101 SNX33 SLC25A27 AGXT PPARGC1A MT1A HSD17B11 SLC38A4 SMIM14 MAP3K4 SCYL1 TEF COASY GPHB5 BUD31 SLC1A2 THOC5 GNMT KLB TTLL12 GP6 MRPL45 RNF13 ERICH5 SLC43A1 VSNL1 GSC SMARCD2 ERMAP SLCO2B1 GANC TTC3 PTGR2 LPA CMC2 MLH1 ADAP2 SLC39A1 OXER1 AR TLCD4 C1QTNF6 AKR7L ADGRG7 RHOBTB3 SLC2A4RG NR1I3 EML3 DENND4C UBE2E3 RSL1D1 EIF4EBP2 HGD FBP1 FAS AHCY FBXO15 CNPY3 TSR2 CHAD SLC22A1 ZCCHC24 ZNF451 ELOF1 SLC23A2
Column: NIHMS2009276-supplement-inline-supplementary-material-6.xlsx-Green_Module_Genes-SYMBOL; NIHMS2009276-supplement-inline-supplementary-material-6.xlsx-Green_Module_Genes-SYMBOL_updated

Genes (196): PSMB9 RAP2A IFI44 SET YWHAG NXF1 ZFAND5 LGALS3BP DDX39A GNAI2 FNTA CD5L AATF AGPAT1 NECAP2 FOLR2 BTN3A2 PSME4 H2BC8 ATF7IP PPDPF SGCE MCL1 RAB20 CD68 RASA3 PCMTD1 FCER1G NCBP1 CREB3 MAT2B CIB1 SF3B2 GDI2 ABLIM1 GLMP EFHD2 MMP24OS CRIPT CCNI FOXP1 MICA LAMTOR4 MARCHF7 PLAAT4 LARP1 ATP6V1B2 SGK3 DNAJB14 RNF44 TGOLN2 FKBP15 LIPA MSR1 PLSCR1 LUC7L PARP3 PSMB8 SHKBP1 ZNF276 JOSD1 RBBP7 TIAL1 CTSS SLC40A1 CSF1R GLRX PPP2R5A ARPC2 DENND2D GNPDA1 ZBTB7A PSTPIP1 BTN3A3 PRDM2 STXBP2 SIGLEC1 STARD7 CFD CCT6A COL3A1 PIGR TIMD4 GNAS TRABD API5 SPON2 HSPH1 ARPC1B BRD4 MYL12A FUCA1 PRRC2B LSM3 CGGBP1 BIRC5 MTMR14 CAPZA1 NOL11 ZNF208 C6orf62 SLC38A2 MS4A7 NSD1 SUN2 MYCBP2 MOB1A LILRB5 PSMB10 DYSF GIMAP2 RBMXL1 GMFG RAB5C ZC3HAV1 TCIRG1 CDK9 HLA-DQA1 FAM120A RASSF4 CTSZ NINJ1 ATM ANXA5 BRD2 NR2C2 STAT2 CLTA SNRNP48 CUL2 CTSC MAEA VAMP5 FSTL1 H2AC20 LMNA CDC25B YWHAH ARHGDIA STAB1 PPP6R1 C1QB CPVL SENP6 SPTAN1 KIFC2 TMEM213 RACK1 B2M PCSK9 LZTS3 SEC23IP PPP1CA IL15RA USP25 RPS9 TFRC RNF31 GATAD1 CORO1C ARL6IP5 UPP2 CLEC4M VAMP8 FUBP1 FNDC3B TLR4 DNAJB4 RAB4A PAG1 C1QA AP2A1 MRFAP1 SKA2 HERPUD1 NKG7 HSPA1A TMEM165 LAPTM5 RCN2 CLIC4 UBP1 C1QC PRKDC IGF2R MLX COL6A1 TMEM140 ATXN7L3 CD59 SLC35E2B PITPNC1 SMARCC2 TBC1D23 OAZ1 TOP2B
Column: NIHMS2009276-supplement-inline-supplementary-material-6.xlsx-Red_Module_Genes-SYMBOL; NIHMS2009276-supplement-inline-supplementary-material-6.xlsx-Red_Module_Genes-SYMBOL_updated

Paper: PMC11326438 (part 2 of 3)
